Paper: PMC5299406
Source: Rummagene, which extracts columns of genes from supplementary tables. Genes are given as human symbols even where the study used another organism, and not in the table's order.

Column: srep41772.nxml--Gene
Caption: ADAM19. Notably, the qRT-PCR analysis data were highly consistent with the microarray analysis data (**Table 1**)  Selected up-regulated genes of macrophages phagocytizing iRBC as determined by DNA microarray analysis and qRT-PCRMicroarraySMTNL2DEFB130RIT2SYTL4PRSS41GRPADAM19
Genes (7): DEFB130A, SYTL4, SMTNL2, PRSS41, GRP, ADAM19, RIT2
